Paper: PMC13572656
Gene lists read by software from the paper's tables and supplementary files (Rummagene). Names were converted to human gene symbols, whatever the organism studied; row order is not kept.

Column: Datasheet1.pdf-2-Item
Genes (8): ATP5PF F10 F2 F3 F5 F7 F8 F9
